Paper: PMC8414643
Source: Rummagene, which extracts columns of genes from supplementary tables. Genes are given as human symbols even where the study used another organism, and not in the table's order.

Column: fgene-12-710770.nxml--Gene; Table_2.XLSX-number-Unnamed_0; Table_2.XLSX-number-Unnamed_43
Caption: deletions, and the length of the INDELs in these genes was within 15 bp (**Table 5**)  Distribution of INDELs across 18 genesBTN1BTN2BG1BLEC2BLEC1BLB1TAPBPBLB2BRD2DMADMB1DMB2BF1TAP1TAP2BF2C4CENPA
Genes (9): ACSBG1, BRD2, C4A, CENPA, FOXG1, HLA-DMA, TAP1, TAP2, TAPBP
